Source: Rummagene, which extracts columns of genes from supplementary tables. Genes are given as human symbols even where the study used another organism, and not in the table's order.

Genes (157): A2ML1 AARS2 ABCC9 ACAD9 ACADVL ACTA1 ACTC1 ACTN2 AGK AGL AGPAT2 AKAP9 ALPK3 ANK2 ANKRD1 ATPAF2 BAG3 BMPR2 BRAF BSCL2 CACNA1C CACNB2 CALR3 CASQ2 CAV3 CAVIN4 CBL COQ2 CORIN COX15 COX6B1 CRYAB CSRP3 CTF1 CTNNA3 DES DLD DMD DSC2 DSG2 DSP DTNA ELAC2 EMD EYA4 FAH FHL1 FHL2 FHOD3 FKRP FKTN FLNC FXN GAA GATA4 GATAD1 GFM1 GLA GLB1 GNPTAB GPD1L GUSB HCN4 HRAS ILK JPH2 JUP KCNE1 KCNE2 KCNE3 KCNH2 KCNJ2 KCNJ8 KCNQ1 KLF10 KLHL3 KRAS LAMA4 LAMP2 LDB3 LIAS LMNA MAP2K1 MAP2K2 MIB1 MLYCD MRPL3 MRPS22 MTO1 MYBPC3 MYH10 MYH6 MYH7 MYL2 MYL3 MYLK2 MYOM1 MYOT MYOZ1 MYOZ2 MYPN NEBL NEXN NF1 NRAS OBSCN OBSL1 PDHA1 PDLIM3 PHKA1 PKP2 PLN PMM2 PRDM16 PRKAG2 PSEN1 PTPN11 RAF1 RASA1 RBM20 RIT1 RYR2 SCN1B SCN2B SCN3B SCN4B SCN5A SCO2 SGCA SGCB SGCD SGCG SHOC2 SLC22A5 SLC25A20 SLC25A3 SLC25A4 SNTA1 SOS1 SPRED1 SURF1 SYNE1 TCAP TGFB3 TMEM43 TMEM70 TMPO TNNC1 TNNI3 TNNT2 TPM1 TRIM63 TRPM4 TSFM TTN TTR VCL
Column: hcg-12-e002460-s002.xlsx-Suppl_Table_2-SORTED_GENE_LIST

Genes (29): ACTC1 ACTN2 ANKRD1 CAV3 CSRP3 DES GLA JPH2 LAMP2 LDB3 MYBPC3 MYH6 MYH7 MYL2 MYL3 MYLK2 MYOZ2 MYPN NEXN PLN PRKAG2 TCAP TNNC1 TNNI3 TNNT2 TPM1 TTN TTR VCL
Column: hcg-12-e002460-s002.xlsx-Suppl_Table_3-1_30_GTR_HCM_Panels

Genes (47): ACTA1 ACTC1 ACTN2 ANKRD1 BRAF CACNA1C CALR3 CASQ2 CAV3 COX15 CRYAB CSRP3 DES FHL1 FXN GAA GLA JPH2 KCNQ1 KLF10 LAMP2 MAP2K1 MAP2K2 MYBPC3 MYH6 MYH7 MYL2 MYL3 MYLK2 MYO6 MYOZ2 MYPN NEXN PDLIM3 PRKAG2 PTPN11 RAF1 SLC25A4 SOS1 TCAP TNNC1 TNNI3 TNNT2 TPM1 TRIM63 TTN VCL
Column: hcg-12-e002460-s002.xlsx-Suppl_Table_3-2_Pua_et_al_n_47_genes

Genes (26): ACTC1 ACTN2 ANKRD1 CAV3 CSRP3 DES GLA JPH2 LAMP2 MYBPC3 MYH6 MYH7 MYL2 MYL3 MYLK2 MYOZ2 MYPN NEXN PRKAG2 TCAP TNNC1 TNNI3 TNNT2 TPM1 TTN VCL
Column: hcg-12-e002460-s002.xlsx-Suppl_Table_3-Shared_genes_between_list_1_and_2

Genes (11): ABCC9 ALPK3 BAG3 CACNB2 DSP FLNC MYOM1 OBSCN RIT1 RYR2 TMPO
Column: hcg-12-e002460-s002.xlsx-Suppl_Table_3-3_Expert_knowledge_genes_added

Genes (57): ABCC9 ACTA1 ACTC1 ACTN2 ALPK3 ANKRD1 BAG3 CACNA1C CACNB2 CALR3 CASQ2 CAV3 COX15 CRYAB CSRP3 DES DSP FHL1 FLNC FXN GAA GLA JPH2 KCNQ1 KLF10 LAMP2 LDB3 MYBPC3 MYH6 MYH7 MYL2 MYL3 MYLK2 MYO6 MYOM1 MYOZ2 MYPN NEXN OBSCN PDLIM3 PLN PRKAG2 PTPN11 RAF1 RIT1 RYR2 SLC25A4 TCAP TMPO TNNC1 TNNI3 TNNT2 TPM1 TRIM63 TTN TTR VCL
Column: hcg-12-e002460-s002.xlsx-Suppl_Table_3-FINAL_57_GENE_LIST; hcg-12-e002460-s002.xlsx-Suppl_Table_5-Gene; hcg-12-e002460-s002.xlsx-Suppl_Table_6-GENE

Genes (35): ACTA1 ACTC1 ALPK3 ANKRD1 CACNB2 CALR3 CASQ2 CSRP3 DSP JPH2 KCNQ1 KLF10 MYBPC3 MYH6 MYH7 MYL2 MYL3 MYLK2 MYOM1 MYOZ2 MYPN NEXN OBSCN PDLIM3 RYR2 TCAP TMPO TNNC1 TNNC2 TNNI3 TNNT2 TPM1 TRIM63 TTN VCL
Column: hcg-12-e002460-s002.xlsx-Suppl_Table_3-CURATED_FOR_HCM

Genes (23): ABCC9 ACTN2 BAG3 CACNA1C CAV3 COX15 CRYAB DES FHL1 FLNC FXN GAA GLA LAMP2 LDB3 MYO6 PLN PRKAG2 PTPN11 RAF1 RIT1 SLC25A4 TTR
Column: hcg-12-e002460-s002.xlsx-Suppl_Table_3-CURATED_FOR_SYNDROMES

Genes (29): ABCC9 ACTA1 ACTC1 ACTN2 ALPK3 ANKRD1 BAG3 CACNA1C CACNB2 CALR3 CASQ2 CAV3 COX15 CRYAB CSRP3 DES DSP FHL1 FLNC FXN GAA GLA JPH2 KCNQ1 KLF10 LAMP2 LDB3 MYBPC3 MYH6
Column: hcg-12-e002460-s002.xlsx-Suppl_Table_4-SUPPLEMENTARY_TABLE_1_Curated_gene_list

Genes (28): MYH7 MYL2 MYL3 MYLK2 MYO6 MYOM1 MYOZ2 MYPN NEXN OBSCN PDLIM3 PLN PRKAG2 PTPN11 RAF1 RIT1 RYR2 SLC25A4 TCAP TMPO TNNC1 TNNI3 TNNT2 TPM1 TRIM63 TTN TTR VCL
Column: hcg-12-e002460-s002.xlsx-Suppl_Table_4-Unnamed_5

Genes (26): ACTC1 ACTN2 CALR3 CAV3 CSRP3 FLNC JPH2 LDB3 MYBPC3 MYH6 MYH7 MYL2 MYL3 MYLK2 MYOZ2 MYPN NEXN PLN PRKAG2 TCAP TNNC1 TNNI3 TNNT2 TPM1 TTN VCL
Column: hcg-12-e002460-s002.xlsx-Suppl_Table_7-Gene

Genes (50): ABCC9 ACTC1 ACTN2 ALPK3 ANKRD1 BAG3 CACNA1C CALR3 CAV3 COX15 CRYAB CSRP3 DES DSP FHL1 FLNC GAA GLA JPH2 KCNQ1 LAMP2 LDB3 MYBPC3 MYH6 MYH7 MYL2 MYL3 MYLK2 MYO6 MYOM1 MYOZ2 MYPN NEXN PDLIM3 PLN PRKAG2 PTPN11 RAF1 RIT1 RYR2 SLC25A4 TCAP TMPO TNNC1 TNNI3 TNNT2 TPM1 TRIM63 TTN VCL
Column: hcg-12-e002460-s002.xlsx-Suppl_Table_8-SubmittedGeneSymbol; hcg-12-e002460-s002.xlsx-Suppl_Table_9-Unnamed_0

Paper: PMC6410971
